Gene lists read by software from the paper's tables and supplementary files (Rummagene). Names were converted to human gene symbols, whatever the organism studied; row order is not kept.

Genes (69): BTLA, CCR4, CCR7, CD27, CD274, CD36, CD4, CD40LG, CD44, CD47, CD5, CD58, CD63, CD69, CD7, CD81, CD9, CD96, CD99, CSF2RA, CSF2RB, CTLA4, CX3CR1, CXCR4, CXCR6, EPHB2, FOXP3, HAVCR2, ICAM1, ICAM2, ICOS, IL12RB1, IL15RA, IL2RB, IL4R, IL6R, IL7R, ITGA1, ITGA2, ITGA4, ITGA5, ITGAE, ITGB2, KIR2DL3, LAG3, LILRA4, LILRB1, LILRB4, MET, MME, NOTCH1, NOTCH3, PDCD1LG2, PSG1, PVR, SELE, SELL, SELP, SPN, TFRC, THY1, TNFRSF13B, TNFRSF13C, TNFRSF18, TNFRSF4, TNFRSF8, TNFRSF9, VSIR, VTCN1
Column: DataSheet1.docx-0-Marker

Genes (30): CCL11, CCL2, CCL3, CCL4, CCL5, CD40LG, CSF2, CXCL10, CXCL8, GZMB, IFNG, IL10, IL13, IL15, IL17A, IL17F, IL1B, IL2, IL21, IL22, IL4, IL5, IL6, IL7, IL9, LTA, PRF1, TGFB1, TNF, TNFRSF9
Column: DataSheet1.docx-1-Isoplexis_panel

Paper: PMC12457161
